Paper: PMC5469027
Gene lists read by software from the paper's tables and supplementary files (Rummagene). Names were converted to human gene symbols, whatever the organism studied; row order is not kept.

Column: ENEURO.0077-17.2017.nxml--Target_gene
Caption: repeated measures ANOVAs were run using the Statistical Package for Social Sciences (SPSS; version 2**3**)  Relative gene expression in hippocampusBACE1NeprilysinIDECD68GFAPCD74
Genes (7): BACE1, CD68, CD74, GFAP, HPRT1, IDE, SDHA

Column: ENEURO.0077-17.2017.nxml--Gene
Caption: repeated measures ANOVAs were run using the Statistical Package for Social Sciences (SPSS; version 2**3**)  Relative gene expression in hippocampusBACE1NeprilysinIDECD68GFAPCD74
Genes (5): BACE1, CD68, CD74, GFAP, IDE
